Gene lists read by software from the paper's tables and supplementary files (Rummagene). Names were converted to human gene symbols, whatever the organism studied; row order is not kept.

Genes (10): AKAP12, ASCC3, BIRC6, DLGAP2, GRID1, KCND2, RCC1L, SEL1L2, SPATS2, ZZEF1
Column: genes-15-01422.nxml-Table_4-Genes

Genes (9): AKAP12, ASCC3, DLGAP2, GRID1, KCND2, NDUFAF5, PARG, RNF17, ZZEF1
Column: genes-15-01422.nxml-Table_5-Genes

Genes (8): CASC3, CFAP43, CRTAC1, ERC2, FOCAD, GOLGA7B, NT5DC1, PDE6D
Column: genes-15-01422.nxml-Table_6-Genes

Paper: PMC11594135
